Gene lists read by software from the paper's tables and supplementary files (Rummagene). Names were converted to human gene symbols, whatever the organism studied; row order is not kept.

Genes (7): ANKRD11 ATP10A CPA4 DIRAS3 DLX5 GNAS GRB10
Column: v1.xml-Table_2-a_Average_shiftworker_and_day_worker_methylation_and_change_in_methylation_index_β_for_all_CpG_sites_with_significantmethylation_changes

Genes (14): KCNQ1 KLF14 MEST MKRN3 NAP1L5 OSBPL5 PEG10 SLC67A1 TFPI2 TP63 TP73 WT1 ZIM2 ZNF264
Column: v1.xml-Table_2-Unnamed_6

Paper: PMC4993623
